Source: Rummagene, which extracts columns of genes from supplementary tables. Genes are given as human symbols even where the study used another organism, and not in the table's order.

Genes (5): ESR2 IDO1 IL20RB PLAU PPP3CA
Column: fonc-10-618215.nxml--gene
Caption: addition, PAIS was observed to be significantly higher in patients with advanced stage ( **Table 1**)  Relationships between the expressions of the immune-related genes (IRGs) and risk score and the clinicopathological factors in pancreatic adenocarcinoma: t(P)ESR2IDO1IL20RBPPP3CAPLAUriskScore

Paper: PMC7945593
